Paper: PMC7404566
Gene lists read by software from the paper's tables and supplementary files (Rummagene). Names were converted to human gene symbols, whatever the organism studied; row order is not kept.

Column: medicina-56-00340.nxml--Target
Caption: cancer [14]. miR-202 has been reported to have either a tumor-suppressive or oncogenic function (**Table 1**)  Clinical characteristics of miR-202 in tissue and blood samplesFGF2TRPM6MALAT1SMARCC1MTDHcyclin D1LAMA1ARL5A-
Genes (6): ARL5A, FGF2, LAMA1, MTDH, SMARCC1, TRPM6
